Paper: PMC5471016
Gene lists read by software from the paper's tables and supplementary files (Rummagene). Names were converted to human gene symbols, whatever the organism studied; row order is not kept.

Column: oncotarget-08-34844-s002.docx-0-Gene
Caption: 430 non-synonymous mutations and mapped their regional distributions across multiple regions of each tumor (**Supplementary Table 5**)
Genes (94): ADAMTS1, ADCY1, ADGRL1, AK9, ANKRD12, APCDD1, ASTN2, BBS10, BCL11B, CACNA1E, CALM3, CBS, CD180, CFHR5, CLIC6, CMA1, COL28A1, CORO1B, CREB3L2, CT47A7, DAZ2, DNAH14, DST, ELOA2, EPHA6, FAM227B, FBN3, FBXW8, FLG2, FUT5, GAGE12E, GLI1, GOLGA6L10, GOLGA6L2, GRIA1, HAPLN4, HIVEP3, HMGN2, HSD3B2, HSPA12B, IL12RB2, INTS3, ISG15, ITPRID1, KANSL3, LRGUK, LRRIQ3, MAP3K7, MAZ, MROH2B, MTCL2, MYH15, MYO1G, NACC2, NEURL3, NPAP1, NPIPB5, NR4A3, NYNRIN, OCA2, OCSTAMP, OR6P1, OTOP3, PCDHB6, PDE4C, PDE6A, PDS5A, PHLDB2, PKHD1L1, PRDM2, PREX2, PXDC1, RAB3IP, RAPGEF1, RGS12, RPAP1, SIPA1L2, SLC27A2, SLC39A12, SLC9C2, SLCO6A1, SLITRK2, STARD9, SULT1C3, TSPAN19, TTLL5, TTN, UBQLN1, UBTFL1, UGP2, UNC13C, USP17L19, ZNF343, ZNF71

Column: oncotarget-08-34844-s002.docx-1-Gene
Caption: 430 non-synonymous mutations and mapped their regional distributions across multiple regions of each tumor (**Supplementary Table 5**)
Genes (89): AHNAK, ANKDD1B, ATP2A3, BCAN, BKGD, C5orf15, CALN1, CASR, CCDC171, CCDC185, CCNJL, CFAP77, CHD7, CNKSR3, DCAF16, DDX4, DSP, DTNA, FBXW10B, FLCN, FLOT1, FRG2, FSD1, GALNT7, GET1, HIVEP3, HLA-B, HYAL3, IL4R, INPP5E, IQGAP2, ITGA9, KCNC3, KLK3, KMT2C, METAP2, MGAT4A, MPRIP, MRPS35, MUC17, MXRA5, MYH15, MYO1B, NACAD, ODF2, OPRM1, OR5K4, PANX2, PDGFRA, PHYHIP, PIK3C2A, PIM1, PKD2L1, PLCL2, POTEJ, PRAMEF20, PXDNL, PYGB, RGMB, RNASE2, RP1, S100A5, SEZ6L, SH3RF3, SLC26A9, SLFN11, SORCS3, SOX11, SP9, SYCP1, TBC1D8B, TENM4, TJP2, TMEM59L, TNFRSF21, TPM2, TRAPPC9, TRPV3, TSEN2, TTC21A, USH2A, VIRMA, VSTM1, WASHC1, WDR33, WSCD1, ZDHHC8, ZNF814, ZNF831

Column: oncotarget-08-34844-s002.docx-2-Gene
Caption: 430 non-synonymous mutations and mapped their regional distributions across multiple regions of each tumor (**Supplementary Table 5**)
Genes (64): ADAM23, AGAP9, AMER3, ANKFN1, AP3S1, APH1B, ARMCX4, BABAM1, BDP1, BRINP3, CES1, CFI, CHGB, CLGN, COL4A6, CROCC, CWC27, DENND5A, EHBP1, FOXE3, FOXI1, GAGE12E, GCN1, GHDC, GOLGA6L1, GRM6, GSX1, HYDIN, KAZN, KLK6, LRP1, LRRC10, MAGEC1, MAPK6, MYBPH, NACAD, NADK, NETO2, NFATC2IP, OR5I1, PCSK5, PIK3C2G, PLEKHM2, PLSCR3, PSD, PTPRR, RAB8B, RFTN1, RIPK2, SETD2, SLC6A5, SLC9A2, SLC9A9, SLK, SPTBN2, ST18, TRIM65, TTLL5, VIM, WDR81, ZCRB1, ZNF304, ZNF746, ZSWIM3

Column: oncotarget-08-34844-s002.docx-3-Gene
Caption: 430 non-synonymous mutations and mapped their regional distributions across multiple regions of each tumor (**Supplementary Table 5**)
Genes (63): ABCB5, ACR, ACTN2, ADAMTS20, AKAP9, ALG5, ANKRD30B, ARMC8, BEX3, BMP5, C2orf78, CACNB2, CCDC18, CDK5RAP2, CENPF, CFTR, CHAT, CIC, COL11A2, COL4A1, CRTC2, CYP26B1, DIAPH1, DYRK4, EPS15L1, FAM161B, GFRA1, GLI2, GPR148, HMGA2, HSP90AA1, HSPA8, INSR, IQCH, IRX1, KCNH8, KCNU1, LPL, LZTS2, MED13L, MLX, MMEL1, MTPAP, MUCL1, NFYB, OR1N2, PDE1A, PDZD2, PIGN, PLEKHA5, PPWD1, PRLHR, PTPRB, SMURF2, SP1, SPRR2A, SSTR4, TMEM31, TPRN, TRIM49D1, TRIM49D2, ZNF14, ZNF727

Column: oncotarget-08-34844-s002.docx-4-Gene
Caption: 430 non-synonymous mutations and mapped their regional distributions across multiple regions of each tumor (**Supplementary Table 5**)
Genes (103): ABCB6, ABI3BP, ACOX2, ADAD2, AGAP9, AGRN, ANKS1A, ANO6, ARMC9, ARPC1A, ATXN3, BID, CARMIL2, CCDC141, CCDC66, CCDC78, CEACAM5, CHD9, CHST5, CIMIP7, CLIC3, CNTNAP4, CUL1, CYP2D6, DCHS2, DEAF1, DEFB126, DMP1, DOK6, ERRFI1, FAR2, FBLN2, FBXL19, FGFRL1, FMO3, GPATCH3, GPN2, GPR155, HBG1, HEG1, HFM1, HOXB13, HP, HSD11B1L, IQSEC2, ITSN2, KATNIP, KCNJ6, KIAA0232, KIDINS220, KLHL14, KRT10, L1CAM, LRIG2, LRRK1, MAS1, MDC1, MGAT5B, MIEF2, MRC2, MTHFR, MYCBP2, N4BP3, NBAS, NBPF10, NLRP4, NPTXR, OR51A2, OR5T3, OTOF, OTX2, PCMTD1, PDZRN3, PKN1, PRAMEF6, PROX1, PXDNL, RBM10, RHO, RYR1, SCN2A, SEC16A, SEMA3A, SENP1, SERPINB10, SH3TC1, SIX4, SRD5A3, SREBF1, SYCP1, TAAR5, THBS2, THSD1, TNFSF13, TNN, TRAPPC3, TRIM49D1, UNC79, VCAN, VWA5B1, WDR43, ZNF827, ZNG1F
